Paper: PMC9280030
Source: Rummagene, which extracts columns of genes from supplementary tables. Genes are given as human symbols even where the study used another organism, and not in the table's order.

Column: Data_Sheet_1.docx-0-Sample_ID; Data_Sheet_1.docx-2-Sample_ID; Data_Sheet_1.docx-3-Samples
Caption: Fisher Scientific, Waltham, USA and Agilent 2100 Bioanalyzer (Agilent Technologies, Santa Clara, USA), respectively (**Supplementary Table S1**)  Click here for additional data file
Genes (7): BAG6 C6orf47 F2 F3 F5 GPANK1 PRB3

Column: Data_Sheet_1.docx-4-Gene_symbol
Caption: Fisher Scientific, Waltham, USA and Agilent 2100 Bioanalyzer (Agilent Technologies, Santa Clara, USA), respectively (**Supplementary Table S1**)  Click here for additional data file
Genes (155): ADAM23 AGT AKR7A2 AMBRA1 ANKRD16 ANO2 ANXA1 APCS AQP8 ATF5 AVPR1A BUD13 CARHSP1 CCDC85B CD59 CD83 CDK3 CFAP263 CHGB CIRSR CMBL COMMD2 COX7A2L CPSF3 CR2 CREG1 CSRP2 CYB5A CYP11A1 CYP2B6 DARS1 DDX17 DECR1 DMPK DNAJA4 DNAJB14 DUSP14 DUSP23 ECI2 EFHB EMP2 ENTREP3 ESD FABP1 FAM32A FAM81A FMO1 FOS GALNT18 GIMAP6 GIMAP7 GK5 GSDMC HEBP1 HEBP2 HENMT1 HINT1 HOPX HSD11B1 HSD17B13 HSPB8 IFI6 IFT46 IGFBP6 IK IL1B IMMP2L ITGB1BP1 ITM2C KIAA1191 KIR3DS1 KYNU LAMB3 LIPC LMLN LY86 LYSET MANBA MANEA MAT2A MED7 MRPL2 MS4A7 MYOG NAXE NDN NDUFA12 NDUFA7 NSA2 OPN1SW PC PDSS2 PKIA PLA2G7 PLA2R1 PLAC8 PLAGL1 PLTP PLVAP POFUT2 POLR1H POLR2I POMC PPP1R12A PRR29 PRXL2B PTGR3 PYCARD QSOX1 RAB40B RAD51B RASIP1 RNF220 RPL22L1 RPP21 RPS24 RRM1 SAMD9 SCGB3A2 SDSL SEC14L3 SFTA2 SGCE SGF29 SLC16A11 SLC25A11 SLC2A2 SLC36A4 SLCO1B3 SMIM15 SNRPN SNU13 SPTBN1 SRSF10 SUMF2 TBATA TBC1D1 TFF3 TGM2 THRSP TMEM18 TTC33 TUBB TXN UBXN4 UGDH UGT2A1 VDAC1 VDR VPS13B WDFY1 WDR33 WHR1 YBX1 YWHAH
